Paper: PMC13762659
Source: Rummagene, which extracts columns of genes from supplementary tables. Genes are given as human symbols even where the study used another organism, and not in the table's order.

Column: v1.xml-Table_4-Gene
Genes (7): TNF, IL6, IL6R, IL1B, IL10, BDNF, IL1A
